Paper: PMC4753163
Source: Rummagene, which extracts columns of genes from supplementary tables. Genes are given as human symbols even where the study used another organism, and not in the table's order.

Column: v1.xml--Gene
Genes (14): NKX2-2, PTF1A, PDX1, CEL, SPINK1, NKX6-1, CDX2, SOX9, CFTR, GATA4, CEBPA, PNLIP, CA2, SOX2
